Paper: PMC6415872
Gene lists read by software from the paper's tables and supplementary files (Rummagene). Names were converted to human gene symbols, whatever the organism studied; row order is not kept.

Column: pbio.3000170.s009.xlsx-5_Synaptosomes_KS_score-gene-Protein_Kinase_Gene_Name
Caption: filtering for phosphorylation site localization and quantification confidence. The phosphopeptide data are available in **S1 Table**  Tables of processed quantitative phosphoproteomics data from synaptosomes and hippocampal neurons, including KinSwing data.(XLSX)  Click here for additional data file
Genes (302): AAK1, ABL1, ACVR1B, ACVRL1, AKT1, AKT2, AKT3, ARAF, ATM, ATR, AURKA, AURKB, AURKC, BCKDK, BCR, BLVRA, BMPR1B, BRAF, BRD4, BRSK1, BRSK2, BTK, BUB1, CAMK1, CAMK1G, CAMK2A, CAMK2B, CAMK2D, CAMK2G, CAMK4, CAMKK1, CAMKK2, CASK, CDC42BPA, CDC7, CDK1, CDK10, CDK11A, CDK11B, CDK12, CDK13, CDK14, CDK16, CDK19, CDK2, CDK20, CDK3, CDK4, CDK5, CDK6, CDK7, CDK8, CDK9, CDKL5, CERT1, CHEK1, CHEK2, CHUK, CILK1, CIT, CLK1, CLK2, CLK4, CSNK1A1, CSNK1A1L, CSNK1D, CSNK1E, CSNK1G1, CSNK1G2, CSNK2A1, CSNK2A2, CSNK2B, DAPK1, DAPK2, DAPK3, DMPK, DYRK1A, DYRK1B, DYRK2, DYRK3, EEF2K, EIF2AK2, EIF2AK3, EIF2AK4, ENPP3, FAM20C, FRK, FYN, GRK1, GRK2, GRK3, GRK4, GRK5, GRK6, GSK3A, GSK3B, GTF2F1, HASPIN, HIPK1, HIPK2, HSPA5, IGF1R, IKBKB, IKBKE, ILK, INSR, IRAK1, IRAK4, JAK2, KSR1, KSR2, LATS1, LATS2, LIMK1, LIMK2, LMTK2, LRRK1, LRRK2, MAP2K1, MAP2K2, MAP2K3, MAP2K4, MAP2K5, MAP2K6, MAP2K7, MAP3K1, MAP3K10, MAP3K11, MAP3K12, MAP3K14, MAP3K2, MAP3K20, MAP3K3, MAP3K4, MAP3K5, MAP3K6, MAP3K7, MAP3K8, MAP4K1, MAP4K2, MAP4K3, MAP4K4, MAP4K5, MAPK1, MAPK10, MAPK11, MAPK12, MAPK13, MAPK14, MAPK15, MAPK3, MAPK6, MAPK7, MAPK8, MAPK9, MAPKAPK2, MAPKAPK3, MAPKAPK5, MARK1, MARK2, MARK3, MARK4, MELK, MKNK1, MKNK2, MOS, MTOR, MYLK, MYLK2, MYLK3, MYO3A, NEK1, NEK11, NEK2, NEK6, NEK9, NLK, NME1, NME2, NUAK1, NUAK2, OXSR1, PAK1, PAK2, PAK3, PAK4, PAK5, PAK6, PASK, PBK, PDK1, PDK2, PDK3, PDK4, PDPK1, PHKG1, PIK3CA, PIK3CB, PIK3CD, PIK3CG, PIKFYVE, PIM1, PIM3, PINK1, PKDCC, PKMYT1, PKN1, PKN3, PLK1, PLK2, PLK3, PLK4, PNCK, PRKAA1, PRKAA2, PRKAB1, PRKACA, PRKACB, PRKCA, PRKCB, PRKCE, PRKCG, PRKCH, PRKCI, PRKCQ, PRKCZ, PRKD1, PRKD2, PRKD3, PRKDC, PRKG1, PRKG2, PRKX, PRP4K, RAF1, RET, RIOK3, RIPK1, RIPK2, RIPK3, ROCK1, ROCK2, RPS6KA1, RPS6KA2, RPS6KA3, RPS6KA4, RPS6KA5, RPS6KB1, RPS6KB2, SGK1, SGK3, SIK1, SIK2, SIK3, SLK, SMG1, SRPK1, SRPK2, STK10, STK11, STK16, STK17A, STK24, STK25, STK26, STK3, STK38, STK38L, STK39, STK4, SYK, TAF1, TBK1, TESK1, TGFBR1, TGFBR2, TGM2, TLK1, TLK2, TNIK, TNK2, TNNI3K, TP53RK, TRPM6, TRPM7, TSSK4, TTBK1, TTBK2, TTK, TTN, UHMK1, ULK1, ULK2, ULK3, VRK1, VRK2, VRK3, WEE1, WNK1, WNK2, WNK3, WNK4

Column: pbio.3000170.s009.xlsx-8_Neurons_KS_score-gene-Protein_Kinase_Gene_Name
Genes (237): AKT1, AKT2, AKT3, ATM, ATR, AURKA, AURKB, AURKC, BCKDK, BCR, BLVRA, BRD4, BRSK1, BRSK2, BUB1, CAMK1, CAMK1G, CAMK2A, CAMK2B, CAMK2D, CAMK2G, CAMK4, CAMKK1, CAMKK2, CASK, CDC42BPA, CDC7, CDK10, CDK2, CDK3, CDK4, CDK5, CDK6, CDK7, CDK8, CDK9, CDKL5, CHEK1, CHEK2, CHUK, CILK1, CIT, CLK1, CLK2, CLK4, CSNK1A1, CSNK1A1L, CSNK1D, CSNK1E, CSNK1G1, CSNK1G2, CSNK2A1, CSNK2A2, DAPK1, DAPK2, DAPK3, DMPK, DYRK1A, DYRK1B, DYRK2, DYRK3, EEF2K, EIF2AK1, EIF2AK2, EIF2AK3, EIF2AK4, FAM20C, GRK1, GRK4, GRK5, GRK6, GSK3A, GSK3B, HASPIN, HIPK1, HIPK2, IKBKB, IKBKE, LATS1, LATS2, MAP2K1, MAP2K2, MAP2K3, MAP2K4, MAP2K5, MAP2K6, MAP2K7, MAP3K1, MAP3K14, MAP3K2, MAP3K3, MAP3K4, MAP3K5, MAP3K6, MAP3K8, MAP4K1, MAP4K2, MAP4K3, MAP4K4, MAP4K5, MAPK1, MAPK10, MAPK11, MAPK12, MAPK13, MAPK14, MAPK15, MAPK3, MAPK6, MAPK7, MAPK8, MAPK9, MAPKAPK2, MAPKAPK3, MAPKAPK5, MARK1, MARK2, MARK3, MARK4, MELK, MKNK1, MKNK2, MOS, MYLK, MYLK2, MYLK3, MYO3A, NEK1, NEK11, NEK2, NEK6, NEK9, NLK, NUAK1, NUAK2, OXSR1, PAK1, PAK2, PAK3, PAK4, PAK5, PAK6, PASK, PBK, PDK1, PDK2, PDK3, PDK4, PDPK1, PHKG1, PIM1, PIM2, PIM3, PINK1, PKMYT1, PKN1, PKN3, PLK1, PLK2, PLK3, PLK4, PNCK, PRKAA1, PRKAA2, PRKAB1, PRKACA, PRKACB, PRKCA, PRKCB, PRKCD, PRKCE, PRKCG, PRKCH, PRKCI, PRKCQ, PRKCZ, PRKD1, PRKD2, PRKD3, PRKDC, PRKG1, PRKG2, PRKX, PRP4K, RIOK3, ROCK1, ROCK2, RPS6KA1, RPS6KA2, RPS6KA3, RPS6KA4, RPS6KA5, RPS6KB1, RPS6KB2, SGK1, SGK3, SLK, SMG1, SRPK1, SRPK2, STK10, STK11, STK16, STK17A, STK24, STK25, STK26, STK3, STK38, STK38L, STK39, STK4, TAF1, TBK1, TLK1, TLK2, TNIK, TP53RK, TRPM6, TRPM7, TSSK4, TTBK1, TTBK2, TTK, TTN, UHMK1, ULK1, ULK2, ULK3, VRK1, VRK2, VRK3, WEE1, WNK1, WNK2, WNK3, WNK4
